Paper: PMC11389302
Source: Rummagene, which extracts columns of genes from supplementary tables. Genes are given as human symbols even where the study used another organism, and not in the table's order.

Column: 10020_2024_Article_913.nxml-Table_2-Gene
Genes (11): ABCD4, ATP2B4, LOXHD1, NAALAD2, NF1, NISCH, PRP4K, PRUNE2, TENM3, ZCCHC8, ZSCAN2
